Source: Rummagene, which extracts columns of genes from supplementary tables. Genes are given as human symbols even where the study used another organism, and not in the table's order.

Genes (96): ACOT7, ADH1C, AGT, ALDH2, ALOX5, ALOX5AP, ARPC5, ASAH1, ATP2A3, AVIL, BCL2L14, BMX, BPGM, BUB3, C12orf43, CALM2, CCDC28B, CD33, CD47, COPRS, CSK, DCLK1, ETHE1, FAM221A, FFAR3, FYB1, GALK1, GGA2, GIMAP1, GNAI2, GNG13, GPRC5C, HCK, HMX2, HPGDS, IL13RA1, ILDR1, INPP5B, INPP5D, INPP5J, IRAG2, ITPR2, KCTD12, KRT18, KRT23, LECT2, LIMA1, LIMD2, LTC4S, LY6G6D, LY6G6F, MATK, MLIP, MOCS2, MYO1B, NDUFAF3, NREP, NRGN, NT5C3A, PEA15, PIK3CG, PIK3R5, PIM3, PLA2G4A, PLAAT3, PLCG2, POU2AF2, POU2F3, PPP3CA, PTGS1, PTPN18, PTPN6, PYGL, RAC2, RBM38, REEP5, RGS13, RGS2, SEC14L1, SH2D6, SH2D7, SKAP2, SMPX, SNRNP25, SPIB, TMEM141, TMEM176A, TMEM176B, TMEM45B, TMEM9, TRPM5, TSPAN6, TUBA1A, VAV1, VDAC3, ZNF428
Column: elife-66788-supp8.xlsx-TUFT-GENE_SYMBOL
Caption: and tuft cells (Haber et al., 2017; Leushacke et al., 2017; Montoro et al., 201**8**)  Published gene expression dataset for tuft cells

Genes (165): A4GALT, ABCA1, ABHD2, ACOT7, ADRA2A, AGT, AHNAK2, ALDH2, ALOX5, ALOX5AP, ANO6, ANO7, ASCL1, ATP2A3, AVIL, B4GALT5, BCL2L14, BHLHA15, BLM, BLNK, BMX, BNIP5, CCKAR, CCNJ, CD177, CD300LF, CDHR2, CDHR5, CDKN1A, CDO1, CEACAM1, CFB, CHTF18, CLDN3, CLDN7, CLEC14A, CLEC4A, CLIC5, CLMN, CPE, CPVL, CTSC, CYP11A1, CYP17A1, CYP4V2, CYRIA, DCLK1, DDAH1, DGKI, DIO1, DMXL2, DPYSL2, EFNB2, EHF, EIF1AY, EML6, ERO1B, FES, FLVCR2, FOXE1, FURIN, FXYD6, FYB1, GFI1B, GPRC5C, HCK, HEG1, HEPACAM2, HGFAC, HMX2, HMX3, HPGDS, IFITM3, IL13RA1, IL17RB, ILDR1, INHBC, INPP5D, INPP5J, IRAG2, ITPR2, ITPRID1, KCTD12, KIT, LRRN1, LRRTM3, LTC4S, LY6G6F, MCTP1, MICAL1, MS4A8, MYO15B, MYO1B, NAV2, NKD1, NRGN, PATE4, PCOLCE2, PDE2A, PFKFB3, PGM2L1, PIK3CG, PIK3R3, PIK3R5, PLCB2, PLCG2, PLK2, PNLIPRP2, POU2AF2, POU2F3, PROX1, PSD3, PSTPIP2, PTGS1, PTGS2, PTPN18, PTPN6, PTPRC, PTPRE, PYGL, PZP, RAB11FIP4, RAC2, RASSF6, RBM38, REG1B, RGS13, RGS2, RGS22, RNASEL, ROBO2, SCN7A, SCT, SEMA7A, SEZ6L2, SH2D6, SH2D7, SHISA6, SKAP2, SLC7A5, SLC9A9, SMOC2, SMPX, SOSTDC1, SPIB, ST18, ST6GAL2, SVIL, TAS1R3, TEK, TMEM176A, TMEM176B, TMEM229A, TPPP3, TRAK1, TRPM5, TSPAN6, TSSC4, TUBA1A, TXNDC16, VAV1, VIL1, WNK2, YPEL2, ZNF428
Column: elife-66788-supp7.xlsx-LGR5_CHIEF-GENE_SYMBOL
Caption: 2017; Montoro et al., 2018; Ting and von Moltke, 2019; Zhang et al., 2019; **Supplementary file 7**  Published gene expression dataset for gastric chief cells

Paper: PMC8102067
